Paper: PMC6360408
Gene lists read by software from the paper's tables and supplementary files (Rummagene). Names were converted to human gene symbols, whatever the organism studied; row order is not kept.

Column: main.nxml--Gene_Name
Caption: Mix reagent (Bio-Rad) and gene-specific primers for human samples (Table 1) and mouse samples (**Table 2**)  Specific primers for mouse samples used for qRT-PCRForwardEGFFGF2HGFVEGFGAPDHCOL1A1COL3A1
Genes (7): VEGFA, FGF2, EGF, GAPDH, COL1A1, HGF, COL3A1
